Paper: PMC9700707
Gene lists read by software from the paper's tables and supplementary files (Rummagene). Names were converted to human gene symbols, whatever the organism studied; row order is not kept.

Column: 41598_2022_Article_24260.nxml--Symbol; 41598_2022_24260_MOESM1_ESM.docx-2-Gene; 41598_2022_24260_MOESM1_ESM.docx-3-Gene
Caption: effectiveness of these genes in atherosclerosis has been confirmed in different clinical trials (Table **2**)  Selective key genes based upon clinical researchHMGCRPCSK9CETPMTTPAPOBLPAAPOCIII
Genes (7): APOB, APOC3, CETP, HMGCR, LPA, MTTP, PCSK9
